Paper: PMC7818128
Source: Rummagene, which extracts columns of genes from supplementary tables. Genes are given as human symbols even where the study used another organism, and not in the table's order.

Column: ACN3-8-81.nxml--DEGs_Name
Caption: of POMS and AOMS patients that showed no recovery after their first relapse revealed **2**  DEGs between post‐relapse non‐recoverd POMS and AOMS patientsC16orf3APH1BSQRDLSAMSN1HTATIP2ENY2ACSL1COX7BFPR2CD19BCL7AIGHMCD22IGHDMS4A1PAWRABCB4FADS3PCDH9CD79AMARCH3TCF4BLNKIL4RFCER2CR2TCL1ASTAP1
Genes (25): ABCB4, ACSL1, APH1B, BCL7A, BLNK, CD19, CD22, CD79A, COX7B, CR2, ENY2, FADS3, FCER2, FPR2, HTATIP2, IL4R, MARCHF3, MS4A1, PAWR, PCDH9, SAMSN1, SQOR, STAP1, TCF4, TCL1A
